Gene lists read by software from the paper's tables and supplementary files (Rummagene). Names were converted to human gene symbols, whatever the organism studied; row order is not kept.

Genes (6): NF1, BRCA2, ATM, TP53, CDKN2A, BRCA1
Column: 41698_2025_911_MOESM2_ESM.xlsx-S2_NGS_FF-Unnamed_2

Genes (1636): NDUFS2, PPCS, ATG4B, ACP2, MOCS3, REXO2, RBM27, ACYP2, ERGIC3, CFH, SNRPC, PARP12, SCFD1, MRPS28, NQO1, UBR7, LCLAT1, UBXN6, KANK2, SAA1, PMVK, XYLB, PYGB, TXNRD2, ANKFY1, PADI2, TM9SF4, MRPL17, ELMO2, MAP2K1, PODXL, JCHAIN, AASDHPPT, BCAS2, S100A13, MAPK14, RBM47, HMBS, ADGRL2, FAM114A1, CRTAP, PPP1R9B, EIF4A2, GPAA1, C1S, VPS37C, TUT4, L2HGDH, KCTD1, EMC8, MAT2A, UBQLN4, GLIPR2, EMC7, DERPC, PPP6R1, HS1BP3, PHF6, BCL2L13, ADAM17, PAX8, BPHL, GBP2, MRPL2, TSFM, ADAMTS2, RPL26, WDR77, ZBTB10, USP39, CIAO2A, MRPS15, F10, MRPL11, RAB3GAP1, SNW1, ITIH3, PSME3, GYS1, TIMM8B, CLIP1, RAB11B, SEC16A, THOC6, WASL, STRN, TSR2, HMGCL, SEPTIN11, ATAD3A, TSR1, PPIH, WDR33, ADNP, RTN3, TAP1, PPP4R4, MRPL13, RHOA, OTUD4, RANBP6, RAB3GAP2, GSDMD, TRIM22, PRKCI, CUL2, CC2D1A, ABCE1, GTF3C1, EIF1, RABL3, NDUFA6, LMO7, AVEN, SLK, SARS2, PTGDS, SH2D3C, THUMPD1, PDCD11, MTCH1, WDR82, SEC23B, NDUFA9, XPO7, TGOLN2, LAMA3, BUD31, PZP, DTX3L, STRBP, MCEE, GNB3, SMG1, NAAA, STS, SMARCA4, MYO5C, HSPA1L, NUP50, MYO1B, RBM15B, LSM14A, INTS13, CCDC188, IKBIP, KRR1, GPX8, ZNF148, C8A, ENPP6, LXN, LZTFL1, RFC4, RPRD1A, COPG2, NARS2, ATPAF1, STT3A, DLGAP4, INF2, CASP7, MRPS21, PCK1, RBM15, EPB41L1, CCDC9, HMGN5, CDK1, EHD4, HDHD2, PPME1, POGLUT3, CPXM1, AIDA, MMAA, ECPAS, UBE4A, FOXK1, TRIOBP, AGR3, RNASEH2C, TMED5, CDH11, COIL, CAB39L, NCOA5, MOB4, TLN2, UVRAG, AVL9, SYK, SH3KBP1, SRPRA, NSDHL, ATP11B, TMEM263, ABI1, NIPSNAP2, MTX1, CCDC86, PTGFRN, SLC25A12, GLDC, ENAH, TFCP2, PEF1, DCAF7, IFIT1, MCM6, PRXL2B, YIPF4, TIMM50, SLC30A1, ALAD, MINPP1, MED4, EHD1, URI1, NMNAT1, IGF2R, KLC4, PRNP, MSH6, CRP, HSD17B12, NDUFB7, NOP16, GMPR, SQSTM1, MGST2, RPS26, FAM114A2, NID1, PGAM5, ARGLU1, YARS2, BST2, DCUN1D1, SHTN1, GPX7, ATP6V0A1, TAPBP, RNASEH2A, ABHD10, ACAD8, ENOPH1, ECHDC2, DNAJC11, NT5DC2, SERF2, PGP, SEH1L, TRIP6, IK, SLC23A3, UROD, ADPGK, CGGBP1, SCAF8, RPL13A, UBE2V2, FUCA1, OFD1, NUP153, ASPN, BTF3, NR1I3, PAM16, FHL1, ABCD3, PSMD4, EEF1E1, AATF, HSCB, RHOG, COG5, MRPL21, SPRYD4, SH3BP1, P4HA2, PTPN1, VAMP5, TOMM34, PDLIM2, DMRT2, FIS1, THOP1, SRPX2, ACAA2, FAM120C, TMX4, CD2BP2, ACSL3, TJP3, PLXDC2, MRC2, DNM2, WDR36, NAE1, RRP9, WRNIP1, KRT4, PHAX, COQ9, ARMC10, SUOX, FBLN2, UBE2A, RUSF1, NUBP2, HEATR3, VPS36, PLOD1, C4B_2, AMBP, PNPO, STUB1, UFD1, NSUN2, PPAT, SOD3, TRAPPC5, FLYWCH2, PFKP, TUBA8, CASK, AGT, GLS, AP1G1, TGM1, DPM1, TES, PPIL1, SCAMP2, PCDH1, TNFAIP8, AZU1, ACY1, CREG1, PRXL2A, CES1, PNN, NCK1, CRYL1, TAB1, ATP2B4, NDRG2, AUH, H3-3B, LYSMD2, POLR2I, BCKDK, SORT1, MYO6, LAS1L, MRPS18A, YLPM1, HSPA14, TRMT61A, ATP2B1, CHCHD6, NUDT19, LIG3, COPS7A, SF3B5, CLPB, FEN1, NACC1, APOL2, FAM161B, UPF2, SPTBN2, SNX9, PSMB5, COPS8, NUP155, NLN, IL18R1, PNO1, CDH3, LTBP1, PRRC2C, UBAC2, IFI35, PLOD2, PHLDB1, DDX50, NNMT, NUDT2, GNPDA1, UBXN7, MRPL22, PNKP, BKGD, CTSC, TSC22D2, COL8A1, RAB35, STX16, GNG12, H6PD, HDAC2, BST1, CD99, MAN2A2, KLK6, INSR, TTC9C, PUS7, CHID1, CD163, PTGS1, SNX27, HLA-F, VPS25, SEL1L, STING1, SERPINA6, PIGK, FCER1G, RBBP9, AP2A2, IRF2BPL, EEF1A2, SIN3A, TNXB, RDH14, RIGI, EXOSC5, EDC4, DARS2, UBA7, TBCC, ABLIM1, NHSL3, HSPB8, CPA3, CD81, YAP1, TSPYL1, ARPC1A, MRPS5, CTPS2, POLR2L, HDAC6, GOLGA2, ISG15, SNRNP40, FAF2, GPNMB, ISLR, MRPS23, MAOA, FNDC1, SPAG9, VARS1, NCKIPSD, HMGA2, LSM1, KIF2A, PPP2R5D, UBE2O, NEK9, JPT2, MRPL54, RAB33B, CMTM6, RNF40, KDM1A, SF3A2, NEMF, PKN2, NDUFS5, MRPL41, FTL, NADK2, MATN2, DAP3, TIGAR, AKR1E2, CBR3, MRPS2, LUC7L3, NFU1, ITSN1, DPF2, TP53RK, PRMT5, TRMT2A, CTBP2, MBNL1, PDHX, GTF2B, DCTN6, SRC, CPSF3, VAC14, VPS29, LMCD1, L1CAM, PGM5, AP1G2, CIB1, UBA3, PPP1CC, HTRA1, IGF2BP1, HK2, TPP2, GLYR1, SACM1L, IRF9, PMM2, ARFGAP1, ATP6AP2, AHCYL1, ARL2, GOPC, KIF20B, STXBP3, PXDN, POLDIP2, OBSCN, RHOT1, HIP1, GRB7, RAP2B, PTER, EPHX1, TPBG, PLEKHF1, PDK1, SGPL1, NFYB, GNB1, HOPX, LSR, LAMA4, UTP18, ARID1A, CRB2, DHTKD1, MLKL, NDUFAF2, GPC6, AOC3, TRAPPC1, REEP5, TMX2, CREB1, TUBGCP5, XPO4, DCK, TMED7, AGO1, CHD3, ERGIC1, SRCAP, ZC3H4, EXOC3, ISCA2, ARF5, MRPS12, PBX2, TTYH1, GNAQ, IGF2BP2, EIF4G3, LSS, RAVER1, CNRIP1, YES1, PKP3, UBE2K, PLIN4, TMCO1, C11orf68, CUL1, BPNT1, GAPVD1, CHORDC1, MLF2, BRIX1, PSMB9, MTA3, GAB2, GNA13, NUP58, ABAT, RPAP1, UBXN4, GALE, CIAPIN1, HBG2, DYNLT1, DNAJC10, ABCB6, PPP4R1, FABP3, GIPC1, SEPTIN6, DNM3, NPNT, ATP6AP1, PTRHD1, CKMT1B, HGH1, MTCH2, DNMT1, NFKB2, NAPRT, QTRT1, ATL3, CDH2, CTPS1, ECHDC3, PEX14, GID8, PPP1R18, ARF6, TFB2M, SH3TC1, NDUFAF3, NUDCD2, BLOC1S3, SAMM50, CHKB, ALDH4A1, COG6, MFF, CYBC1, ATP2B2, SCYL1, SMPDL3B, KPNA6, SORBS1, CCDC80, CD276, ESRP1, SLC30A7, KLK10, ZNF768, CYBRD1, HLA-DRB3, ELOC, GPD1L, ADSL, MRPL18, ITPK1, CMAS, POLB, DPYSL4, MAVS, SPIN1, C6, SLFN5, HYPK, ARFIP2, CHMP2B, MAPRE3, LIMS1, RBP1, SUPT5H, MYEF2, SPINT2, PSMD3, DDX6, GATAD2B, MAPK3, NELFB, STEAP3, MGMT, FAM120A, TUBB4A, NUP210, NRF1, CREBZF, CBX5, AKAP12, SERPINB6, FLII, CNTN1, DCPS, NUP133, TSPAN3, SCOC, HMGN4, MRRF, NECTIN1, RPIA, CLUH, CACNA2D1, RPL36A, MMP8, PBRM1, SURF6, SMARCC1, MEIS1, NAGA, RBM12B, MCU, MAP3K3, ACSS1, FCGBP, EI24, SLC35F6, CSNK1D, MRPL9, TUT7, ATP6V1C1, NEXN, ZNF326, EXOSC2, BTD, ATP5MF, SLC52A2, COL18A1, CKB, NOP9, MTFR1L, MYO1C, PPM1F, CPT1A, SFXN3, PPP3CA, ECHDC1, WDR12, NDUFA10, ZNF207, TINAGL1, ARL3, COPS3, CDC42EP1, RABEP2, ANPEP, FNTA, ADK, PPHLN1, C1QTNF3, PDCD6, HAX1, TBC1D15, CHMP1A, ERAP1, CNTRL, MORF4L2, GNS, ARMC1, CHAMP1, PLGRKT, FKBP8, PTK2, PRPF38B, PARP4, LYN, NAPG, NUP107, PPP2R2A, AHDC1, SEC23A, QRICH1, MZB1, PURB, ATP6V1E1, HSPA4L, PRSS8, PI4K2A, ARPC1B, EVL, SMS, CFL2, AMDHD2, PRAF2, CYFIP1, ALDH1A2, C8orf82, LOX, FCGRT, CDKAL1, ATXN2L, RRM1, PACS1, ARPIN, LARS2, GTF2E1, PSMB8, PTPRQ, EML1, AP2A1, PRMT1, ATXN10, IDUA, GBA1, CHI3L1, TEX10, LARP7, GADD45GIP1, HTRA3, BABAM1, USP10, YTHDF3, HMGCS1, CADM4, STAT2, DPM3, SUN2, ATP6V1H, CCT6B, C4BPA, CPOX, PHYKPL, MXRA8, CORO7, MRPL45, RPL37A, PSMF1, NNT, RPL37, BCS1L, RARRES1, CPT2, INPPL1, LNPK, POLR2F, VMA12, IFIT3, DAD1, SNAPIN, MRPL37, TMEM238, PES1, MRPL27, NUDT16L1, FOXK2, NCBP2, MPG, NT5C, RNF214, TKTL1, CHMP1B, POLR2H, PHAF1, SWAP70, MRPL20, CRACR2B, MRPL55, SNTB2, SYNJ2BP, GTPBP4, EML6, PROCR, IRF3, RELA, ASMTL, GATD1, H1-1, FIBP, IFT27, DNTTIP2, PNP, TMEM43, PTPRN2, THEMIS2, MEMO1, BCKDHB, GNL3, C1orf116, RRAS, NENF, NUP37, FERMT2, GPT, BDH1, KGD4, CSK, H3-7, G3BP2, BBOX1, RAB8B, ISOC1, RABGGTA, TOR2A, AGL, PTGES2, WBP11, DAGLB, PALM3, TOX4, EIF3M, APBB1IP, FTSJ3, MRPL16, CALB2, FKBP5, MRPL46, MRGBP, HAS1, PITPNB, UCHL5, ATAD1, GNG5, APOL4, C19orf53, PTPRA, SUPT6H, NCLN, SPINT1, ITGB6, GBE1, MRPL53, AP2S1, NIPSNAP3A, TMOD1, RANBP3, WDR43, EFCAB5, MRPL57, C11orf98, RTF1, MMAB, GSK3B, UMPS, NDUFB3, CLPP, LAMTOR2, MVD, MYDGF, SEC23IP, RALA, MOGS, NFIB, LBR, OGA, NIBAN1, MSH2, CMTR1, ZFR, GABPA, NOB1, CHERP, LCMT1, NDUFB9, PRCP, NCBP1, SNAP23, MAGED2, TMSB4X, TM9SF3, ERLIN1, TIAL1, SMARCC2, C1R, APOC3, MRPS22, RPRD2, VWA1, CIAO2B, FAH, PTBP3, MAN2B2, EXOC1, PLBD1, RAB1A, SUPT4H1, SRP68, CARHSP1, NUP88, AP3B1, PPP1R21, RAB3D, PON2, PC, PCYT1A, PLS1, CZIB, RBM42, RPAP3, PALM2AKAP2, CLCC1, CXADR, SUN1, POLR2D, EXOSC4, PURA, IPO9, PSMB10, MAP7, NOL9, CHRAC1, HDGFL2, CTSZ, ARAP1, UBAC1, GSR, COMP, PUS1, IFI30, NELFCD, ENTPD8, PYCR3, COL15A1, MRPS6, POLR2C, YTHDC1, LYRM4, NUDCD1, CROCC, P3H3, ARL1, CLIP2, PTCD3, COPS6, RBM4, RAB14, POFUT1, ENDOG, H1-4, OAS3, LAMB1, TTLL12, ZC3HAV1L, GNAI3, PFKM, FBXO22, TMEM200B, CD109, CFI, COG8, PTGR1, CWC15, ENDOD1, MMP7, APCS, MLXIPL, THOC3, COG7, HNMT, SP100, PPIG, ATL2, EPHX2, GLRX5, QNG1, LAD1, CNOT3, CFTR, XRN2, ASNS, DIS3, NUCB2, UBL4A, FDXR, GMDS, SPTA1, CD34, DDX20, NHLRC2, SLC25A1, VWF, TJP2, COPS5, PLOD3, PTPN23, NECAP2, SIRPA, LHPP, VAMP2, ABHD12, GTF2A2, IRF2BP2, DAG1, MRPS14, MX1, MTIF2, BAG3, PCP4, ERMP1, ABRACL, GALNT2, OLFML1, MRPL24, MECR, EHD2, EXOSC6, GUK1, NUP214, MTARC2, MFAP4, GOLGA6L7, CHD4, BAZ1B, DNAJC2, HDHD3, LAMTOR3, PCYOX1, GNPNAT1, EPN1, PSMD6, ITGA5, RPL28, KIF1A, UBA5, BPNT2, SEPTIN8, TMPRSS11B, ACSF2, ADI1, VAMP8, PIP4K2C, PEX19, SLC34A2, H2AX, BZW2, AGO2, COL16A1, EIPR1, MTHFD1L, COMMD3, MX2, PDIA5, IL18, CRYZ, MTREX, GPD1, ESYT2, AGR2, TRMT6, ADGRE5, TIPRL, SGSH, ALDH3A2, DPYD, MAP2, ITGA6, RBX1, CRAT, WDR37, BCAT2, MRPL40, SLC1A5, CTHRC1, NELFE, CTNNBL1, PPFIBP1, PTX3, WBP2, PNPLA6, PIH1D1, ARL6IP4, CDK2, MXRA5, MCRIP1, GTF3C3, COMMD9, UBA6, PCIF1, PRPSAP2, TATDN1, AFDN, MRPL38, SDC4, CSNK2A2, NTMT1, HNRNPLL, PYCR1, OASL, SLC4A2, EDC3, SLC1A3, SFI1, GAS6, CARMIL1, SPTLC1, MRPS35, HDAC1, NUDT3, HTATSF1, SLC44A2, C19orf25, NFKB1, SLC4A1AP, AP3D1, CCDC43, MUC1, SDAD1, SRP54, CLYBL, SIPA1, POLR1C, TIMM9, SMIM20, HLA-DQB1, RAB23, CLPX, BABAM2, GOLGB1, ZCCHC8, CD44, LRRFIP1, MRTO4, CASP3, STX6, FRYL, FAF1, RRP12, COPS7B, LCN2, IDE, TMED1, SORBS3, PARG, XPO5, RAD21, DEPDC1, ILKAP, ARL6IP6, RNF20, IAH1, MED30, PLXNB2, CA1, STAB1, NDUFS7, PLP2, RAB13, RNASET2, PSMB3, PDXDC1, RING1, GOLPH3, GLRX, EPDR1, SERPINB9, SLC27A3, NUDCD3, HSD17B8, RPP25L, NAT10, PPID, ZC3H14, FLAD1, UBL5, SUMF1, DAPL1, CNOT2, EHHADH, RNMT, EML2, GTF2F1, LGMN, ERLIN2, BAK1, NPEPL1, MTPAP, ASRGL1, UBE2Z, DDX27, APPL1, MIEN1, MRPL44, RAB4A, PGLYRP2, DCTN4, NECTIN2, OGT, GTF2F2, MSI2, IFI16, NFS1, OSBP, DNAJC7, RALYL, CHMP5, AFM, ACOT9, P3H1, TECR, ZNF185, ZPR1, LRPAP1, MRPS16, PDE12, TLE7, CAMK2D, METAP1, LSP1, TBCCD1, COASY, COQ8A, SPCS3, PFAS, STRN3, STXBP2, FPGT, FAM91A1, ADD2, DDX55, POLR2B, ENSA, FAM168A, PYGO2, PHF5A, C2CD5, ECE1, LRRC20, PFDN4, PATL1, FYTTD1, KREMEN2, MYO15A, GATM, MATN1, GALM, TACSTD2, CDK4, TEX264, TPMT, MCTS1, SRSF2, NDUFB4, RPS15, G6PD, GIMAP1, AKAP8L, SHANK3, GRTP1, TBL3, MAGT1, APOC2, ITGA11, ATP5MG, ASL, PLCB3, SERPIND1, SEPHS2, HSPBP1, CSNK1A1, NME3, OXA1L, GPS1, GINS2, MDC1, CIAO1, UQCC2, CRABP1, CSTF2T, SEPTIN10, FBLN5, RBM22, QKI, MYO1D, RNF213, ERGIC2, RPL10, COA3, GIMAP4, FDX1, KIF13B, ATP13A1, TK1, DPP7, S100A2, POGLUT1, KATNAL2, ERI3, IGBP1, RRP1B, HLA-DRB1, CUL5, PCCA, BORCS7, HLA-DRB4, MAPKAPK2, CRNKL1, MAGEA4, PAK1, PRMT6, COLGALT2, TMED4, MRPS34, NAT14, PRR15, KPNA4, F12, KCMF1, ASH2L, PDE3A, SREK1, LGALS4, BCKDHA, EIF2A, CDK6, OSGEP, RBMXL1, POLD1, TRNT1, WDPCP, MRPS18B, FTO, PRKAA1, STX4, UBE2D3, FGFRL1, EEF2K, POLR2A, NR2F6, PUM1, LARP4B, CELF2, PRP4K, ABHD16A, STIM1, SMAD4, SQOR, IGF2BP3, QSOX1, NRGN, GIT1, ITPA, SLTM, CCDC117, RHEB, SMC2, TNPO3, PDF, CBFB, SNAP29, TXLNA, DTD1, NRAS, ITGAM, QDPR, GLUL, CLDN6, STRIP1, ENO2, HERC2, PPP4C, RBP4, SSU72, PMF1, INPP5F, ACP5, SHMT1, COQ7, CLEC11A, ZNF622, ITGA7, CHDH, HACD3, UBLCP1, PTPN6, NFYC, IWS1, NRBP1, ZNF638, URM1, NAA15, SUPV3L1, PXN, CPVL, RPL36AL, FHL3, QSOX2, ZNF557, WARS2, CLP1, NACA2, FBXO30, PTGR2, ATP6V0D1, HDHD5, SPON1, DCXR, RTCA, GNB2, DNAJC3, STXBP5, ENTPD1, LIMA1, FN3KRP, CHMP2A, C2, AP1M1, TSC22D4, CHP1, ZC3H18, PFN2, BIN1, CGN, RRP1, ARMC8, QTRT2, OSBPL9, ITGB4, MRPS26, CMPK2, NMT1, COL10A1, DHRS1, ACAP2, SSH3, DHX30, PLRG1, TNFAIP2, AARSD1, TMT1A, NXF1, WDFY1, DHRS4, BRD4, VWA5A, BCAT1, PAIP1, SYNE1, KHDRBS3, GALT, DNAJA2, PPIF, KPNA2, RPE, FCGR1A, QPRT, RNASEL, NUDT16, FUNDC2, ROCK2, BAIAP2, RNF2, SEC24A, DHRS7, RABIF, S100A14, SAA4, OVCA2, PSPH, COLGALT1, AARS2, PLEKHA5, CNPY3, CUL3, SURF4, GUSB, ZNF579, CERS2, TMT1B, AP2M1, PTGES, TSEN34, PRPS1, SUSD2, CNOT1, SYMPK, CCDC47, LACTB2, RFC5, SOX6, DDX54, MAD1L1, ACAD9, SUDS3, PIN1, MRPS24, WDR5, PALS2, B3GAT3, GMPR2, AMPD2, RASAL1, GSTM2, OAT, CPSF2, TUBA1C, HPCAL1, TKTL2, LLGL2, PRPF4, SLC1A4, ARHGAP25, C4A, TMUB1, CASP1, VTI1B, THNSL1, RHOT2, GSTM3, SH3PXD2B, CCDC50, MSRB2, CMBL, FCHO2, ITGA2B, NLE1, PTGIS, LAMB3, GOLGA7, RABL6, PLAA, IGSF8, PKP4, TUBAL3, PRKRA, ALDH16A1, SAR1A, HSPB6, IDH3B, C8B, ERBIN, H2AC21, CSTF1, MRPL50, CBR4, LIPE, THBS3, CTSS, UBP1, EPS8L1, TARS2, MAIP1, SMARCA5, HLA-G, CHMP4A, UXT, RGS10, SUMF2, NAB2, POLR2E, UTP14A, UNC45A, SPCS2, CAB39, VPS11, EMC1, CPSF1, COPS2
Column: 41698_2025_911_MOESM2_ESM.xlsx-S4_Protein_lists-Unnamed_2

Paper: PMC12159146
